Paper: PMC8785952
Gene lists read by software from the paper's tables and supplementary files (Rummagene). Names were converted to human gene symbols, whatever the organism studied; row order is not kept.

Column: Table_2.xlsx-1_BER-BER
Caption: with documented roles in the DDR process. The complete gene list is listed in **Table S2**  A total of 490 genes annotated as DDR process-related factors and acquired from published resources  Click here for additional data file
Genes (126): ACD, ADPRS, ALKBH1, ALKBH2, ALKBH3, APEX1, APEX2, APLF, APTX, DNA2, DUT, ERCC5, ERCC6, FAM168A, FEN1, GADD45A, GADD45G, H2AB1, H2AC14, H2AC18, H2AC19, H2AC20, H2AC4, H2AC6, H2AC7, H2AC8, H2AJ, H2AX, H2AZ1, H2AZ2, H2BC1, H2BC10, H2BC11, H2BC12, H2BC12L, H2BC13, H2BC14, H2BC15, H2BC17, H2BC21, H2BC26, H2BC3, H2BC4, H2BC5, H2BC6, H2BC7, H2BC8, H2BC9, H3-4, H4C1, H4C11, H4C12, H4C13, H4C14, H4C15, H4C2, H4C3, H4C4, H4C5, H4C6, H4C8, H4C9, HMCES, HMGA1, HMGA2, HMGB1, HMGB2, HUS1, HUWE1, LIG1, LIG3, MBD4, MGMT, MPG, MUTYH, NEIL1, NEIL2, NEIL3, NTHL1, NUDT1, OGG1, PARG, PARP1, PARP2, PARP3, PARP4, PARPBP, PCNA, PNKP, POLB, POLD1, POLD2, POLD3, POLD4, POLE, POLE2, POLE3, POLE4, POLG, POLH, POLK, POLL, POLQ, POT1, PRMT6, RFC1, RFC2, RFC3, RFC4, RFC5, RPA1, RPA2, RPA3, RPS3, SMUG1, TDG, TDP1, TERF1, TERF2, TERF2IP, TINF2, UNG, USP47, WRN, XPA, XRCC1

Column: Table_2.xlsx-2_NER-NER
Genes (141): ACTB, ACTL6A, ACTR5, ACTR8, AQR, ATXN3, BIVM-ERCC5, BRCA2, BRIP1, CCNH, CDK7, CETN1, CETN2, CHD1L, COMMD1, COPS2, COPS3, COPS4, COPS5, COPS6, COPS7A, COPS7B, COPS8, CUL3, CUL4A, CUL4B, CUL5, DDB1, DDB2, ELL, ELOA, ELOB, ELOC, EP300, ERCC1, ERCC2, ERCC3, ERCC4, ERCC5, ERCC6, ERCC8, FAN1, FANCC, GPS1, GTF2E2, GTF2H1, GTF2H2, GTF2H2C, GTF2H3, GTF2H4, GTF2H5, HMGB1, HMGN1, HUS1, HUS1B, INO80, INO80B, INO80C, INO80D, INO80E, ISY1, KAT7, LIG1, LIG3, LIG4, MCRS1, MMS19, MNAT1, NFRKB, NTHL1, OGG1, PARP1, PARP2, PCNA, PIAS1, PIAS3, PNKP, POLD1, POLD2, POLD3, POLD4, POLE, POLE2, POLE3, POLE4, POLK, POLL, POLR2A, POLR2B, POLR2C, POLR2D, POLR2E, POLR2F, POLR2G, POLR2H, POLR2I, POLR2J, POLR2K, POLR2L, PPIE, PRPF19, RAD23A, RAD23B, RAD52, RBX1, RFC1, RFC2, RFC3, RFC4, RFC5, RNF111, RPA1, RPA2, RPA3, RPA4, RPS27A, RUVBL1, SIRT1, SLC30A9, SLX4, SUMO1, SUMO2, SUMO3, TCEA1, TFPT, TP53, UBA52, UBB, UBC, UBE2I, UBE2N, UBE2V2, USP45, USP7, UVSSA, XAB2, XPA, XPC, XRCC1, YY1, ZNF830

Column: Table_2.xlsx-3_MMR-MMR
Genes (45): ABL1, AXIN2, ERCC1, EXO1, HDAC10, HFM1, HMGB1, LIG1, MCM9, MLH1, MLH3, MSH2, MSH3, MSH4, MSH5, MSH6, MUTYH, PCNA, PMS1, PMS2, POLD1, POLD2, POLD3, POLD4, POLE, POLE2, POLE3, POLE4, PRKCG, RFC1, RFC2, RFC3, RFC4, RFC5, RNASEH2A, RPA1, RPA2, RPA3, RPA4, SETD2, SSBP1, TDG, TP73, TREX1, XPC

Column: Table_2.xlsx-4_DR-DR
Genes (8): ALKBH2, ALKBH3, ALKBH5, ASCC1, ASCC2, ASCC3, FTO, MGMT

Column: Table_2.xlsx-5_FA-FA
Genes (69): ABRAXAS1, ATR, ATRIP, BABAM2, BARD1, BHLHE40, BLM, BRCA1, BRCA2, BRIP1, CENPS, CENPX, DCLRE1A, DCLRE1B, DNA2, EME1, EME2, ERCC1, ERCC4, FAAP100, FAAP20, FAAP24, FAN1, FANCA, FANCB, FANCC, FANCD2, FANCE, FANCF, FANCG, FANCI, FANCL, FANCM, HELQ, HES1, KAT5, MAD2L2, MLH1, MUS81, PALB2, PMS2, POLH, POLI, POLK, POLN, RAD51, RAD51C, REV1, REV3L, RMI1, RMI2, RPA1, RPA2, RPA3, RPA4, RPS27A, SLX1A, SLX1B, SLX4, TELO2, TOP3A, TOP3B, UBA52, UBB, UBC, UBE2T, USP1, WDR48, XRCC2

Column: Table_2.xlsx-6_HR-HR
Genes (249): ABL1, ABRAXAS1, ACTR2, AP5S1, AP5Z1, ARID2, ATM, ATR, ATRIP, AUNIP, BABAM1, BABAM2, BARD1, BLM, BRCA1, BRCA2, BRCC3, BRIP1, CCNA1, CCNA2, CDC45, CDC7, CDK2, CGAS, CHEK1, CLSPN, DMC1, DNA2, EID3, EME1, EME2, ERCC1, ERCC4, ERCC5, ERCC6, EXD2, EXO1, FAN1, FANCB, FANCM, FBH1, FEN1, FIGNL1, FUS, GEN1, GINS2, GINS4, H2AX, H2BC1, H2BC10, H2BC11, H2BC12, H2BC12L, H2BC13, H2BC14, H2BC15, H2BC17, H2BC21, H2BC26, H2BC3, H2BC4, H2BC5, H2BC6, H2BC7, H2BC8, H2BC9, H3-4, H4C1, H4C11, H4C12, H4C13, H4C14, H4C15, H4C2, H4C3, H4C4, H4C5, H4C6, H4C8, H4C9, HELB, HELQ, HERC2, HFM1, HUS1, HUS1B, INO80, KASH5, KAT5, KDM1A, KDM4D, KLHL15, LIG1, LIG3, MAD2L2, MAGEF1, MCM2, MCM3, MCM4, MCM5, MCM6, MCM7, MCM8, MCM9, MCMDC2, MDC1, MEIOB, MMS19, MMS22L, MORF4L1, MRE11, MRNIP, MUS81, NABP1, NABP2, NBN, NFATC2IP, NIPBL, NSD2, NSMCE1, NSMCE2, NSMCE3, NSMCE4A, NUCKS1, OOEP, PALB2, PARG, PARP1, PARP2, PARPBP, PAXIP1, PCNA, PDS5B, PIAS4, POLD1, POLD2, POLD3, POLD4, POLE, POLE2, POLE3, POLE4, POLH, POLK, POLL, POLN, POLQ, PPP4C, PPP4R1, PPP4R2, PPP4R4, PSMD14, RAD1, RAD17, RAD21, RAD21L1, RAD50, RAD51, RAD51AP1, RAD51AP2, RAD51B, RAD51C, RAD51D, RAD52, RAD54B, RAD54L, RAD9A, RAD9B, RADX, RBBP8, RDM1, REC8, RECQL, RECQL4, RECQL5, REV3L, RFC1, RFC2, RFC3, RFC4, RFC5, RFWD3, RHNO1, RIF1, RMI1, RMI2, RNF138, RNF168, RNF4, RNF8, RPA1, RPA2, RPA3, RPA4, RPS27A, RTEL1, SAMHD1, SEM1, SETD2, SFPQ, SFR1, SHLD1, SHLD2, SHLD3, SIRT6, SLX1A, SLX1B, SLX4, SMARCAD1, SMC5, SMC6, SMCHD1, SPIDR, SPO11, SSBP1, SUMO1, SUMO2, SWI5, SWSAP1, SYCP3, TERF2IP, TEX15, TIMELESS, TIPIN, TONSL, TOP3A, TOP3B, TOPBP1, TP53BP1, UBA52, UBB, UBC, UBE2I, UBE2N, UBE2V2, UBQLN4, UIMC1, USP51, WAS, WDR48, WRAP53, WRN, XRCC1, XRCC2, XRCC3, YY1, ZFYVE26, ZNF365, ZSWIM7

Column: Table_2.xlsx-7_NHEJ-NHEJ
Genes (129): ABRAXAS1, APLF, APTX, ATM, ATP23, AUNIP, BABAM1, BABAM2, BARD1, BRCA1, BRCC3, CYREN, DCLRE1A, DCLRE1B, DCLRE1C, DEK, DNTT, DTX3L, ERCC1, ERCC4, ERCC6, ERCC8, FEN1, H2AX, H2BC1, H2BC10, H2BC11, H2BC12, H2BC12L, H2BC13, H2BC14, H2BC15, H2BC17, H2BC21, H2BC26, H2BC3, H2BC4, H2BC5, H2BC6, H2BC7, H2BC8, H2BC9, H3-4, H4C1, H4C11, H4C12, H4C13, H4C14, H4C15, H4C2, H4C3, H4C4, H4C5, H4C6, H4C8, H4C9, HERC2, HMCES, HMGA2, HMGB1, HMGB2, HSF1, IFFO1, KAT5, KDM2A, KDM4D, KMT5B, KMT5C, LIG3, LIG4, MAD2L2, MDC1, MLH1, MRE11, MRNIP, NABP2, NBN, NHEJ1, NSD2, NUDT16L1, PARG, PARP1, PARP3, PARP9, PAXIP1, PAXX, PIAS4, PNKP, POLA1, POLB, POLL, POLM, POLQ, POT1, PRKDC, PRPF19, PSMD14, RAD50, RIF1, RNF168, RNF8, SETMAR, SHLD1, SHLD2, SHLD3, SIRT7, SMARCAL1, SMCHD1, SUMO1, TDP1, TDP2, TFIP11, TP53BP1, UBE2A, UBE2B, UBE2I, UBE2N, UBE2V2, UIMC1, USP51, UVRAG, WRAP53, WRN, XRCC1, XRCC2, XRCC4, XRCC5, XRCC6, ZBTB7A

Column: Table_2.xlsx-8_TLS-TLS
Genes (60): DTL, FAAP20, FBH1, HLTF, ISG15, MAD2L2, NPLOC4, PARP10, PCLAF, PCNA, POLB, POLD1, POLD2, POLD3, POLD4, POLDIP2, POLE, POLE2, POLE3, POLE4, POLH, POLI, POLK, POLM, POLN, POLQ, PRIMPOL, RAD18, RCHY1, REV1, REV3L, RFC1, RFC2, RFC3, RFC4, RFC5, RPA1, RPA2, RPA3, RPS27A, SHPRH, SPRTN, TRIM25, UBA52, UBA7, UBB, UBC, UBE2A, UBE2B, UBE2I, UBE2L6, UBE2N, UBE2V2, UFD1, USP1, USP10, USP43, VCP, WDR48, ZBTB1

Column: Table_2.xlsx-9_DDR_pathway_signature-DDR_pathway_signature
Genes (486): ABL1, ABRAXAS1, ACD, ACTB, ACTL6A, ACTR2, ACTR5, ACTR8, ADPRS, ALKBH1, ALKBH2, ALKBH3, ALKBH5, AP5S1, AP5Z1, APEX1, APEX2, APLF, APTX, AQR, ARID2, ASCC1, ASCC2, ASCC3, ATM, ATP23, ATR, ATRIP, ATXN3, AUNIP, AXIN2, BABAM1, BABAM2, BARD1, BHLHE40, BIVM-ERCC5, BLM, BRCA1, BRCA2, BRCC3, BRIP1, CCNA1, CCNA2, CCNH, CDC45, CDC7, CDK2, CDK7, CENPS, CENPX, CETN1, CETN2, CGAS, CHD1L, CHEK1, CLSPN, COMMD1, COPS2, COPS3, COPS4, COPS5, COPS6, COPS7A, COPS7B, COPS8, CUL3, CUL4A, CUL4B, CUL5, CYREN, DCLRE1A, DCLRE1B, DCLRE1C, DDB1, DDB2, DEK, DMC1, DNA2, DNTT, DTL, DTX3L, DUT, EID3, ELL, ELOA, ELOB, ELOC, EME1, EME2, EP300, ERCC1, ERCC2, ERCC3, ERCC4, ERCC5, ERCC6, ERCC8, EXD2, EXO1, FAAP100, FAAP20, FAAP24, FAM168A, FAN1, FANCA, FANCB, FANCC, FANCD2, FANCE, FANCF, FANCG, FANCI, FANCL, FANCM, FBH1, FEN1, FIGNL1, FTO, FUS, GADD45A, GADD45G, GEN1, GINS2, GINS4, GPS1, GTF2E2, GTF2H1, GTF2H2, GTF2H2C, GTF2H3, GTF2H4, GTF2H5, H2AB1, H2AC14, H2AC18, H2AC19, H2AC20, H2AC4, H2AC6, H2AC7, H2AC8, H2AJ, H2AX, H2AZ1, H2AZ2, H2BC1, H2BC10, H2BC11, H2BC12, H2BC12L, H2BC13, H2BC14, H2BC15, H2BC17, H2BC21, H2BC26, H2BC3, H2BC4, H2BC5, H2BC6, H2BC7, H2BC8, H2BC9, H3-4, H4C1, H4C11, H4C12, H4C13, H4C14, H4C15, H4C2, H4C3, H4C4, H4C5, H4C6, H4C8, H4C9, HDAC10, HELB, HELQ, HERC2, HES1, HFM1, HLTF, HMCES, HMGA1, HMGA2, HMGB1, HMGB2, HMGN1, HSF1, HUS1, HUS1B, HUWE1, IFFO1, INO80, INO80B, INO80C, INO80D, INO80E, ISG15, ISY1, KASH5, KAT5, KAT7, KDM1A, KDM2A, KDM4D, KLHL15, KMT5B, KMT5C, LIG1, LIG3, LIG4, MAD2L2, MAGEF1, MBD4, MCM2, MCM3, MCM4, MCM5, MCM6, MCM7, MCM8, MCM9, MCMDC2, MCRS1, MDC1, MEIOB, MGMT, MLH1, MLH3, MMS19, MMS22L, MNAT1, MORF4L1, MPG, MRE11, MRNIP, MSH2, MSH3, MSH4, MSH5, MSH6, MUS81, MUTYH, NABP1, NABP2, NBN, NEIL1, NEIL2, NEIL3, NFATC2IP, NFRKB, NHEJ1, NIPBL, NPLOC4, NSD2, NSMCE1, NSMCE2, NSMCE3, NSMCE4A, NTHL1, NUCKS1, NUDT1, NUDT16L1, OGG1, OOEP, PALB2, PARG, PARP1, PARP10, PARP2, PARP3, PARP4, PARP9, PARPBP, PAXIP1, PAXX, PCLAF, PCNA, PDS5B, PIAS1, PIAS3, PIAS4, PMS1, PMS2, PNKP, POLA1, POLB, POLD1, POLD2, POLD3, POLD4, POLDIP2, POLE, POLE2, POLE3, POLE4, POLG, POLH, POLI, POLK, POLL, POLM, POLN, POLQ, POLR2A, POLR2B, POLR2C, POLR2D, POLR2E, POLR2F, POLR2G, POLR2H, POLR2I, POLR2J, POLR2K, POLR2L, POT1, PPIE, PPP4C, PPP4R1, PPP4R2, PPP4R4, PRIMPOL, PRKCG, PRKDC, PRMT6, PRPF19, PSMD14, RAD1, RAD17, RAD18, RAD21, RAD21L1, RAD23A, RAD23B, RAD50, RAD51, RAD51AP1, RAD51AP2, RAD51B, RAD51C, RAD51D, RAD52, RAD54B, RAD54L, RAD9A, RAD9B, RADX, RBBP8, RBX1, RCHY1, RDM1, REC8, RECQL, RECQL4, RECQL5, REV1, REV3L, RFC1, RFC2, RFC3, RFC4, RFC5, RFWD3, RHNO1, RIF1, RMI1, RMI2, RNASEH2A, RNF111, RNF138, RNF168, RNF4, RNF8, RPA1, RPA2, RPA3, RPA4, RPS27A, RPS3, RTEL1, RUVBL1, SAMHD1, SEM1, SETD2, SETMAR, SFPQ, SFR1, SHLD1, SHLD2, SHLD3, SHPRH, SIRT1, SIRT6, SIRT7, SLC30A9, SLX1A, SLX1B, SLX4, SMARCAD1, SMARCAL1, SMC5, SMC6, SMCHD1, SMUG1, SPIDR, SPO11, SPRTN, SSBP1, SUMO1, SUMO2, SUMO3, SWI5, SWSAP1, SYCP3, TCEA1, TDG, TDP1, TDP2, TELO2, TERF1, TERF2, TERF2IP, TEX15, TFIP11, TFPT, TIMELESS, TINF2, TIPIN, TONSL, TOP3A, TOP3B, TOPBP1, TP53, TP53BP1, TP73, TREX1, TRIM25, UBA52, UBA7, UBB, UBC, UBE2A, UBE2B, UBE2I, UBE2L6, UBE2N, UBE2T, UBE2V2, UBQLN4, UFD1, UIMC1, UNG, USP1, USP10, USP43, USP45, USP47, USP51, USP7, UVRAG, UVSSA, VCP, WAS, WDR48, WRAP53, WRN, XAB2, XPA, XPC, XRCC1, XRCC2, XRCC3, XRCC4, XRCC5, XRCC6, YY1, ZBTB1, ZBTB7A, ZFYVE26, ZNF365, ZNF830, ZSWIM7
